Gene lists read by software from the paper's tables and supplementary files (Rummagene). Names were converted to human gene symbols, whatever the organism studied; row order is not kept.

Genes (86): CADM2, ATP5MF-PTCD1, CELF4, AKAP10, AKT3, HELT, AK5, ZNF585A, ZBTB46, GRM5, MLF2, KDM4A, PACS1, CFAP74, NIPSNAP1, SLC2A2, EXOC4, LCORL, NECTIN2, MLLT10, SCN2A, CWF19L2, MST1R, ILF3, TBC1D22B, XKR6, LMNB1, DPYD, BCHE, IMMP2L, MAML3, CTBP2, PPARD, SUGP1, APC, CPNE7, KCNB2, PTPRT, INKA2, TESC, GABRA6, FUT7, AP3B1, SOX5, PROK2, ART3, MTMR2, DEFB108B, DNM3, ARMH3, MEX3A, RGS12, PDSS2, FOXP1, EMP1, MYO1H, ZBTB20, GPR26, PRDM16, BCL11A, SEC63, FARP1, CBX8, GLCCI1, CAMK1G, HOMER2, VWC2L, MKRN1, SLC39A8, VRK1, REPS1, MARCHF10, CD248, HERC1, SMARCAL1, EXD3, PDE10A, ZFP57, GRB10, ZSWIM6, SIL1, PITPNM2, MED19, CRTAC1, LINGO1, PURG
Column: 11357_2024_1329_MOESM1_ESM.docx-5-Gene

Paper: PMC12181555
